Paper: PMC10290013
Gene lists read by software from the paper's tables and supplementary files (Rummagene). Names were converted to human gene symbols, whatever the organism studied; row order is not kept.

Column: 12672_2023_Article_726.pdf-0-Unnamed_1
Genes (11): HOXA1, HOXA10, HOXA11, HOXA13, HOXA2, HOXA3, HOXA4, HOXA5, HOXA6, HOXA7, HOXA9
